Paper: PMC8770460
Source: Rummagene, which extracts columns of genes from supplementary tables. Genes are given as human symbols even where the study used another organism, and not in the table's order.

Column: 41416_2021_1572_MOESM3_ESM.docx-0-Biomarker
Caption: the highest importance values across 100 randomly seeded iterations, are listed in Supplementary Table (S**3**)  S3
Genes (57): CDK16 GRK6 PHF7 PCLAF ACTB IMPDH1 HMGN5 MAP2K7 C1orf174 DCBLD2 CNN1 FAM50B SGO1 MAGEB2 COX6B2 HK2 TXN2 CA9 HOOK1 PYCR1 MAGEB4 HDAC4 AK3 TBL1X CBLC LUZP4 TSPY3 CASP7 SPATA19 CSAG1 PPP2R1A BPIFA1 HMG20B ARAF MAGEB5 GLS2 MAEL ZNF207 IP6K1 SPO11 TFG TSSK6 NFYA AFF4 TCEA2 SPACA3 FLCN ITPKB TSGA10 CTNNA2 EEF1D AIM2 RPL7A EPAS1 H1-2 EAPP SOX15
